Paper: PMC9981416
Source: Rummagene, which extracts columns of genes from supplementary tables. Genes are given as human symbols even where the study used another organism, and not in the table's order.

Column: medi-102-e33119-s002.xlsx-Sheet1-Gene
Genes (9): ITGA10 NAV3 NOX1 POSTN RNF182 SHISA2 SNTG2 SYT4 UPK1B
